Paper: PMC9397561
Source: Rummagene, which extracts columns of genes from supplementary tables. Genes are given as human symbols even where the study used another organism, and not in the table's order.

Column: JCSM-13-2088.nxml--Protein_symbol
Caption: We denoted the muscular proteins with >**1**  List of differentially expressed muscle proteins among the groupsPDLIM5CASQ1MYL2MYOZ1KXD1HIST1H1DMLC1FHL1TPM3TNNT3DBILGALS1PDLIM1CNTN2ATP5PFACTA1MYH3COX5AFABP3BIN1CALM1ALDOAFMNL3GLO1PVALBNOL3
Genes (26): CALM1, PDLIM1, FABP3, LGALS1, TPM3, CASQ1, PVALB, TNNT3, PDLIM5, GLO1, BIN1, MYOZ1, DBI, ALDOA, ATP5PF, COX5A, FHL1, MYH3, CNTN2, H1-3, FMNL3, NOL3, KXD1, ACTA1, MYL2, MLC1
